Paper: PMC10613197
Source: Rummagene, which extracts columns of genes from supplementary tables. Genes are given as human symbols even where the study used another organism, and not in the table's order.

Column: 12672_2023_796_MOESM3_ESM.xlsx-cox_fin-Unnamed_0
Caption: Additional file 3: Genes in both datasets as main effectors
Genes (20): AKT1, BTG1, CPEB3, CRLF2, ERBB3, ETV5, EZH2, FLI1, HLF, HMGA2, HSP90AA1, IL21R, KNSTRN, KTN1, MAP2K1, MYCL, MYD88, NCOA1, PAFAH1B2, SET

Column: 12672_2023_796_MOESM5_ESM.xlsx-cor_fin-id
Caption: Additional file 5: Gene pairs with strong interactions in both datasets
Genes (89): BRCA2, BRD3, BUB1B, CCR7, CD28, CD79A, CD79B, CDK4, CDKN1B, CIITA, COL1A1, COL3A1, CSF1R, CXCR4, DDR2, DEK, EBF1, ERBB3, FBLN2, FCGR2B, FEN1, FGFR1, FLI1, FNBP1, HERPUD1, IKZF1, IKZF3, IL21R, IRF4, ITGAV, ITK, JAK2, JAK3, KAT6A, KMT2D, KNL1, KNSTRN, LATS2, LCK, LCP1, LPP, MLLT10, MLLT6, MSH2, MSH6, MSN, MUC4, MYH9, NFATC2, NFKBIE, NONO, OMD, P2RY8, PBX1, PDCD1LG2, PDGFRA, PDGFRB, PIK3R1, PLAG1, POLQ, POU2AF1, PRF1, PRKCB, PRKD1, PRRX1, PTCH1, PTPN11, PTPN6, PTPRB, PTPRC, PTPRK, RHOH, RNF213, RUNX1T1, SFRP4, SH2B3, SOX2, STIL, TCF12, TET2, TMPRSS2, TNFRSF14, TNFRSF17, TSC1, VAV1, WAS, WNK2, ZEB1, ZNF521

Column: 12672_2023_796_MOESM5_ESM.xlsx-cor_fin-variable
Caption: Additional file 5: Gene pairs with strong interactions in both datasets
Genes (96): ABI1, ABL1, ACVR1, ACVR2A, AKT3, ARID1A, ARNT, ATF1, ATRX, BCL2, BLM, BRCA1, BRCA2, BRD3, BRIP1, BTK, BUB1B, CCR7, CD209, CD274, CD28, CD74, CD79A, CD79B, CDH11, CDK4, CHCHD7, CIITA, COL1A1, COL3A1, CSF1R, CXCR4, DDR2, DEK, EBF1, ELF3, ELN, FBLN2, FCGR2B, FGFR1, FGFR2, FLI1, FLNA, FLT3, FNBP1, FOXA1, FOXO1, GLI1, GOPC, HERPUD1, HLF, HOOK3, IKBKB, IKZF1, IKZF3, IL21R, IL6ST, IRF4, ITK, JAK2, JAK3, KNL1, LARP4B, LATS2, LCK, LCP1, MED12, MITF, MSH2, MSH6, MSI2, MSN, MUC4, NFATC2, NFE2L2, NFKB2, OMD, P2RY8, PDGFRA, PDGFRB, PML, POLQ, POU2AF1, PREX2, PRF1, PRKCB, PRRX1, PTPN6, PTPRC, RHOH, RUNX1T1, SFRP4, TCF12, TNFRSF14, VAV1, ZEB1

Column: 12672_2023_796_MOESM4_ESM.xlsx-cor-id
Caption: Additional file 4: Gene pairs with strong reciprocal relationships
Genes (345): AFF4, AKAP9, APC, ARHGAP35, ARHGAP5, ARHGEF12, ARID1A, ARID1B, ARID2, ARNT, ASXL2, ATF1, ATM, ATR, ATRX, BARD1, BAZ1A, BCL2, BCL2L12, BCL6, BCL9, BCL9L, BCLAF1, BCOR, BIRC6, BRAF, BRCA1, BRCA2, BRD3, BRD4, BRIP1, BUB1B, CBFB, CBL, CCR4, CCR7, CD28, CD74, CD79A, CD79B, CDC73, CDK12, CDK4, CDKN1B, CHD2, CHD4, CIC, CIITA, CLIP1, CLTC, CNOT3, CNTRL, COL1A1, COL3A1, COX6C, CREB1, CREB3L1, CREBBP, CRTC3, CSF1R, CTCF, CTNNA1, CTNND1, CUL3, CUX1, CXCR4, CYSLTR2, DDR2, DDX3X, DDX6, DEK, DICER1, DNMT3A, EBF1, ELF4, ELK4, EML4, EP300, EPHA3, EPS15, ERBB3, ERC1, ERCC3, ERCC4, ETV5, ETV6, EZH2, FANCA, FANCC, FANCD2, FAT4, FBLN2, FBXO11, FCGR2B, FCRL4, FEN1, FGFR1, FGFR2, FLI1, FLT3, FLT4, FNBP1, FOXA1, FOXO3, FUBP1, GMPS, GOLGA5, HERPUD1, HEY1, HIF1A, HIP1, HLA-A, HLF, HNRNPA2B1, HOOK3, HOXA13, HRAS, IGF2BP2, IKZF1, IKZF3, IL2, IL21R, IL6ST, IRF4, ITGAV, ITK, JAK1, JAK2, JAK3, KAT6A, KAT6B, KAT7, KDM5A, KDM5C, KDM6A, KDR, KIF5B, KIT, KMT2A, KMT2C, KMT2D, KNL1, KNSTRN, KRAS, KTN1, LASP1, LATS1, LATS2, LCK, LCP1, LEF1, LHFPL6, LIFR, LPP, LSM14A, LYL1, MAML2, MAP3K1, MAP3K13, MAPK1, MDM4, MECOM, MED12, MET, MLH1, MLLT1, MLLT10, MLLT6, MSH2, MSH6, MSI2, MSN, MTOR, MUC4, MUTYH, MYB, MYCN, MYH9, N4BP2, NBN, NCOA1, NCOA2, NCOA4, NCOR1, NCOR2, NF1, NFATC2, NFE2L2, NFKBIE, NIN, NONO, NOTCH2, NRAS, NSD1, NSD2, NSD3, NT5C2, NTHL1, NUP214, NUP98, OLIG2, OMD, P2RY8, PABPC1, PAFAH1B2, PALB2, PATZ1, PAX5, PBRM1, PBX1, PCBP1, PCM1, PDCD1LG2, PDE4DIP, PDGFRA, PDGFRB, PHF6, PICALM, PIK3CA, PIK3CB, PIK3R1, PLAG1, PML, PMS1, PMS2, POLD1, POLE, POLG, POLQ, POLR2A, POU2AF1, PPM1D, PRDM2, PREX2, PRF1, PRKAR1A, PRKCB, PRKD1, PRRX1, PSIP1, PTCH1, PTPN11, PTPN13, PTPN6, PTPRB, PTPRC, PTPRK, PWWP2A, QKI, RABEP1, RAD17, RAD21, RAF1, RANBP2, RB1, RBM10, RBM15, RECQL4, REL, RFWD3, RHOH, RMI2, RNF213, RPL22, RPL5, RUNX1, RUNX1T1, S100A7, SDHAF2, SET, SETD1B, SETD2, SETDB1, SF3B1, SFPQ, SFRP4, SH2B3, SIX1, SKI, SMAD2, SMAD4, SMARCA4, SMARCB1, SMARCD1, SMC1A, SNX29, SOX2, SOX21, SPEN, SPOP, SRGAP3, SRSF2, SRSF3, STAG1, STAG2, STAT3, STIL, STK11, STRN, SUZ12, TAF15, TBL1XR1, TCEA1, TCF12, TCF3, TCF7L2, TCL1A, TENT5C, TET2, TFE3, TFPT, TFRC, TGFBR2, THRAP3, TMEM127, TMPRSS2, TNFRSF14, TNFRSF17, TOP1, TPR, TRAF7, TRIM24, TRIM27, TRIM33, TRIP11, TRRAP, TSC1, UBR5, USP8, USP9X, VAV1, VHL, WAS, WDCP, WNK2, WRN, XPC, XPO1, ZCCHC8, ZEB1, ZFHX3, ZMYM2, ZMYM3, ZNF384, ZNF521

Column: 12672_2023_796_MOESM4_ESM.xlsx-cor-variable
Caption: Additional file 4: Gene pairs with strong reciprocal relationships
Genes (358): ABI1, ABL1, ACVR1, ACVR1B, ACVR2A, AFDN, AFF1, AFF4, AKAP9, AKT2, AKT3, AMER1, APC, ARAF, ARHGAP26, ARHGAP35, ARHGAP5, ARHGEF12, ARID1A, ARID1B, ARID2, ARNT, ASPSCR1, ASXL1, ASXL2, ATF1, ATM, ATR, ATRX, AXIN2, B2M, BARD1, BAX, BAZ1A, BCL11A, BCL2, BCL2L12, BCL6, BCL9, BCL9L, BCLAF1, BCOR, BCORL1, BIRC6, BLM, BMPR1A, BRAF, BRCA1, BRCA2, BRD3, BRD4, BRIP1, BTK, BUB1B, CAMTA1, CBFB, CBL, CCNB1IP1, CCR4, CCR7, CD209, CD274, CD28, CD74, CD79A, CD79B, CDC73, CDH11, CDK12, CDK4, CDK6, CDKN1B, CDKN2C, CEP43, CHCHD7, CHD2, CHD4, CHEK2, CHST11, CIC, CIITA, CLIP1, CLTC, CNOT3, CNTRL, COL1A1, COL3A1, COX6C, CREB1, CREB3L1, CREB3L2, CREBBP, CRTC3, CSF1R, CSF3R, CTCF, CTNNA1, CTNND1, CTNND2, CUL3, CUX1, CXCR4, CYSLTR2, DAXX, DCTN1, DDR2, DDX10, DDX3X, DDX5, DDX6, DEK, DGCR8, DICER1, DNM2, DNMT3A, EBF1, EIF3E, EIF4A2, ELF3, ELF4, ELK4, ELN, EML4, EP300, EPHA3, EPS15, ERC1, ERCC3, ERCC4, ETNK1, ETV1, ETV4, ETV5, ETV6, EWSR1, EZH2, FANCA, FANCC, FANCD2, FANCG, FAS, FAT4, FBLN2, FBXO11, FCGR2B, FCRL4, FEN1, FGFR1, FGFR2, FIP1L1, FLI1, FLNA, FLT3, FLT4, FNBP1, FOXA1, FOXO1, FOXO3, FOXO4, FUBP1, FUS, GLI1, GMPS, GNA11, GOLGA5, GOPC, HERPUD1, HIF1A, HIP1, HLF, HMGA2, HNRNPA2B1, HOOK3, HOXA11, IKBKB, IKZF1, IKZF3, IL2, IL21R, IL6ST, IRF4, ITK, JAK1, JAK2, JAK3, KAT6A, KAT6B, KAT7, KDM5A, KDM5C, KDM6A, KDR, KEAP1, KIAA1549, KIF5B, KMT2A, KMT2C, KMT2D, KNL1, KNSTRN, KRAS, LARP4B, LATS1, LATS2, LCK, LCP1, LEF1, LHFPL6, LPP, LSM14A, LYL1, MAP2K2, MAP3K1, MAP3K13, MAPK1, MDM4, MECOM, MED12, MITF, MLH1, MLLT1, MLLT10, MLLT6, MSH2, MSH6, MSI2, MSN, MTOR, MUC4, MUTYH, MYB, MYD88, MYOD1, N4BP2, NACA, NBN, NCOA1, NCOA2, NCOA4, NCOR1, NCOR2, NF1, NFATC2, NFE2L2, NFIB, NFKB2, NFKBIE, NIN, NONO, NOTCH1, NOTCH2, NRAS, NSD1, NSD2, NSD3, NT5C2, NTHL1, NUMA1, NUP214, NUP98, OMD, P2RY8, PALB2, PATZ1, PBRM1, PBX1, PCBP1, PCM1, PDGFRA, PDGFRB, PHF6, PIK3CA, PIK3CB, PIK3R1, PML, PMS1, PMS2, POLD1, POLE, POLQ, POLR2A, POU2AF1, PPM1D, PPP6C, PRDM2, PREX2, PRF1, PRKAR1A, PRKCB, PRRX1, PSIP1, PTCH1, PTPN11, PTPN13, PTPN6, PTPRB, PTPRC, PWWP2A, QKI, RAD21, RAF1, RANBP2, RBM10, RBM15, REL, RFWD3, RHOH, RPL10, RPL22, RUNX1, RUNX1T1, SDHAF2, SETD1B, SETD2, SETDB1, SF3B1, SFPQ, SFRP4, SH2B3, SKI, SMAD2, SMAD4, SMARCE1, SMC1A, SOX2, SOX21, SPEN, SPOP, SRSF2, STAG1, STAG2, STAT3, STIL, STRN, SUZ12, TBL1XR1, TCF12, TENT5C, TET2, TFE3, TFRC, THRAP3, TNFRSF14, TNFRSF17, TOP1, TPR, TRIM33, TRIP11, TRRAP, UBR5, USP8, VAV1, VHL, WDCP, WRN, XPO1, ZEB1, ZMYM2

Column: 12672_2023_796_MOESM6_ESM.xlsx-pvalue-Unnamed_0; 12672_2023_796_MOESM6_ESM.xlsx-pvalue-id
Caption: Additional file 6: Gene mutation rates between the high and low APMHO groups
Genes (79): ABCA13, ACBD3, AGO2, ALK, ANK2, ANKFY1, APC, ARHGEF6, ASTE1, BMP5, CASP8, CDH18, CIITA, CNOT1, CUL1, DCHS1, DDX43, DNAH1, DNAH5, DNAH9, DST, EXOC4, FCRL3, FER1L6, FLRT3, HACL1, HECTD4, HNRNPL, HUWE1, IFT80, IPO11, IRAK3, KALRN, KCNJ1, KEAP1, KMT2D, LPA, LSAMP, MADD, MGAM, NAV1, OC90, OR4C16, OR8B4, OSBPL6, PCDH15, PCDHB13, PITPNM1, PKHD1L1, PKP3, PLB1, PROX1, PRTG, PTPRH, PXDNL, RNF17, RYR1, SEMA5B, SHC3, SHC4, SMTNL1, SNAP91, SPEN, STARD13, SYTL5, TENT4A, TNN, TNRC6B, TP53, TRPC5, TTC17, TTN, USP34, WDR70, XDH, ZBTB11, ZFC3H1, ZNF214, ZNF665

Column: 12672_2023_796_MOESM2_ESM.xlsx-cox_results-Unnamed_0
Caption: Additional file 2: Genes significantly associated with overall survival
Genes (107): AFF3, AKT1, ALDH2, ARHGEF10L, ASPSCR1, ASXL1, BARD1, BTG1, BTK, CBFA2T3, CCND1, CCR4, CCR7, CD28, CD79A, CD79B, CHIC2, CIC, CLTCL1, CPEB3, CRLF2, CTNNB1, DCC, DDX10, DNM2, EIF1AX, ELK4, ERBB3, ESR1, ETV5, ETV6, EXT2, EZH2, FAT4, FBXW7, FCRL4, FGFR2, FKBP9, FLI1, FLNA, FLT3, FNBP1, FOXL2, FSTL3, GATA1, HLF, HMGA1, HMGA2, HOXC13, HSP90AA1, HSP90AB1, IGF2BP2, IKZF1, IKZF3, IL2, IL21R, IRF4, ITK, JAK3, KMT2C, KNSTRN, KTN1, LCK, MAP2K1, MB21D2, MLLT10, MPL, MTOR, MUC16, MUTYH, MYCL, MYD88, MYOD1, N4BP2, NCOA1, NFATC2, NPM1, NSD2, NT5C2, NTRK1, P2RY8, PAFAH1B2, PAX8, PDGFB, PDGFRA, PHF6, POU2AF1, PPARG, PRDM2, PREX2, PRF1, PRKCB, ROBO2, RUNX1T1, SBDS, SET, SOCS1, STK11, TAL1, TCL1A, TENT5C, TNFRSF17, TOP1, TPM3, USP6, WT1, ZCCHC8
